Paper: PMC11401857
Gene lists read by software from the paper's tables and supplementary files (Rummagene). Names were converted to human gene symbols, whatever the organism studied; row order is not kept.

Column: 41598_2024_Article_72475.nxml-Table_2-Targets
Genes (10): ABL1 ACE ALB CASP3 CASP8 CDK1 CDK2 ESR1 HSP90AB1 PARP1
